Gene lists read by software from the paper's tables and supplementary files (Rummagene). Names were converted to human gene symbols, whatever the organism studied; row order is not kept.

Genes (8): BAG6, C2, C3, C4A, C5, C6orf47, GPANK1, PRB3
Column: mv-v16-2092.nxml--Sample_ID
Caption: sets corresponding to unannotated genes results in 362 probe sets representing 275 unique genes (**Table 3**)  Selected genes detected at decreased levels in the glaucomatous canine retinaCALB2CIRBPCPLX3EBF1ELAVL2ELAVL4FABP3*FKBP1BKIF5A*LOC610447NEFH*NEFLNEFM*NELL2*NRG1NRN1RBPMSSCN1B*STMN2*UCHL1*ACHE*CADPSCPNE6CRHDRD1IPGABBR2GABRA1GABRB3*GABRG2GABRR1GAD1*GRIA2*GRIA4GRM8ICA1NOVA1RAB33ASYNPRSYT14SYT4TAC1ARR3GNGT2OPN1SWPDE6CSNCA*SNCB*SNCGFGF12FGF14*IGF1*IL5PTN*AMIGO2CDH12CDH18CDH7CTNNA2DSC2EDIL3ITGA6PCDH9*PCDHAC2RELNCABP5*CALB1*CALM1HPCAPPP3CAPPP3R1PRKCB1PVALB*CACNA2D3*CACNB3RYR2TRPC3TRPM1*CA10*CRMP1DNERGNAO1NRXN1OLFM1*OLFM3PCP4*PHYHROBO2SERPINI1*SH3GL3*TAGLN3*TFAP2BGTF2H3ISL1MYT1LRORARUNX1T1RXRG*BAI3CCK*GALGNAI1*GNG3*GPR85NXPH1NXPH2*PENKSSTR2ELMO1SGCGTMOD1*TUBA4A*TUBB2A*

Genes (8): CSF1R, GMFG, NRCAM, NTF3, S100A1, TNFRSF14, TNFRSF1A, UBC
Column: mv-v16-2092.nxml--Unnamed_0

Genes (74): ADGRB3, AMIGO2, ARR3, CACNB3, CADPS, CALB2, CALM1, CALY, CDH12, CDH18, CDH7, CIRBP, CPLX3, CPNE6, CRH, CRMP1, CTNNA2, DNER, DSC2, EBF1, EDIL3, ELAVL2, ELAVL4, ELMO1, FGF12, FKBP1B, GABBR2, GABRA1, GABRG2, GABRR1, GAL, GNAO1, GNGT2, GPR85, GRIA4, GRM8, GTF2H3, HPCA, ICA1, IL5, ISL1, ITGA6, MYT1L, NEFL, NOVA1, NRG1, NRN1, NRXN1, NXPH1, OLFM3, OPN1SW, PCDHAC2, PDE6C, PENK, PHYH, PPP3CA, PPP3R1, PRKCB, RAB33A, RBPMS, RELN, ROBO2, RORA, RUNX1T1, RYR2, SGCG, SNCG, SSTR2, SYNPR, SYT14, SYT4, TAC1, TFAP2B, TRPC3
Column: mv-v16-2092.nxml--Gene

Paper: PMC2965571
